Source: Rummagene, which extracts columns of genes from supplementary tables. Genes are given as human symbols even where the study used another organism, and not in the table's order.

Genes (6): UGT2B7 UGT1A6 UGT1A1 UGT2B15 UGT2B4 UGT1A9
Column: v1.xml-TABLE_1-; v1.xml-TABLE_2-UGTs

Genes (6): UGT2B4 UGT1A1 UGT1A9 UGT1A6 SLC35A2 UGT2B7
Column: DataSheet1.pdf-0-Unnamed_0

Paper: PMC13601336
